Paper: PMC12215842
Source: Rummagene, which extracts columns of genes from supplementary tables. Genes are given as human symbols even where the study used another organism, and not in the table's order.

Column: 41598_2025_Article_5605.nxml-Table_2-Gene
Genes (11): KRAS, RELA, STAG2, CDKN2A, BRAF, TET2, TG, BRCA2, JAK2, NRAS, EIF1AX
